Gene lists read by software from the paper's tables and supplementary files (Rummagene). Names were converted to human gene symbols, whatever the organism studied; row order is not kept.

Genes (17): ANPEP, CD33, CD34, CD38, CD44, CD47, CD53, CD63, CD69, CD82, CD99, FLT3, IL3RA, KIT, NCAM1, PTPRC, TNFRSF4
Column: mmc7.xlsx-Table_S2_-_Antibodies-Specificity

Genes (30): ASXL1, BCOR, BRAF, CBL, CEBPA, CSF3R, DNMT3A, EZH2, FLT3, GATA2, IDH1, IDH2, KIT, KRAS, NF1, NPM1, NRAS, PHF6, PTPN11, RUNX1, SETBP1, SF3B1, SH2B3, SRSF2, STAG2, TET2, TP53, U2AF1, WT1, ZRSR2
Column: mmc8.xlsx-Table_S3_-_Inputs_Random_Forest-Clinical

Genes (9): ANPEP, CD33, CD34, CD38, FLT3, IL3RA, KIT, NCAM1, PTPRC
Column: mmc8.xlsx-Table_S3_-_Inputs_Random_Forest-Immunophenotype

Paper: PMC11866517 (part 4 of 4)
